Paper: PMC13562346 (part 2 of 3)
Source: Rummagene, which extracts columns of genes from supplementary tables. Genes are given as human symbols even where the study used another organism, and not in the table's order.

Column: 406_2026_2350_MOESM1_ESM.xlsx-Table_S6-Unnamed_1
Genes (2132): DUSP29, SLC30A3, UBE2Q1, SCGB1A1, MPIG6B, SLC17A1, ZNF184, SKOR1, PURA, UQCC5, ADRA1A, KRABD5, OGFR, YY1, FAHD2A, PMM2, SLC66A1, CXXC5, SMIM45, KLHL3, LY6G6C, CRIP3, FXYD2, TMEM134, PELO, EMILIN1, ZNF768, ZNF627, ASPHD1, NAXE, MS4A6E, TEX264, C5orf58, BTN2A2, FETUB, CD300LD, EXOSC9, SMYD4, STING1, ZWILCH, PRPF19, WFDC6, ZSWIM4, MS4A8, VPS51, WNT5B, HOOK2, FZD3, KRTCAP3, DNASE2, VPS37C, SRD5A3, DOC2A, ATP6V1G2, INCENP, DCP1B, KCNK9, STARD7, IQGAP1, C2orf66, KLC2, ZNF433, EXOC1, SPDYC, MACROD1, IGF2BP3, CNNM3, HLA-B, KNG1, DENND2A, SPDYA, RPS21, CKS1B, SIPA1, MS4A15, CYP46A1, MYO15B, RASGRP2, POC1A, AHSG, HMGN4, ANKRD39, OR2H2, CBX3, MOB4, KIF2B, EXO5, FDXR, ADIPOR2, SLC22A11, RBM20, NXPE2, TRIM38, DNPH1, IL2, BBX, PLA2G2F, SPATA33, PTGFR, PLCB3, BCL11B, PKIG, MFSD11, FES, PTGER3, IFI44, SERHL2, WDR93, JUNB, GARS1, DPYSL2, ARMC7, HEXIM1, LMNA, PPFIA1, HNRNPA0, PARP12, HSD3B7, VKORC1, CDK10, DDAH2, ATP5PD, NUDT22, BOLL, IFI44L, CABLES2, ITIH1, SPATA24, C1QL1, ASH1L, RIN1, MS4A10, EDNRB, PLAAT5, RILP, C1orf87, H3C10, CHCHD1, CLN6, SYT16, HOXA10, ZNF439, ITGB4, TMEM109, MAN2A2, TAGLN, TMEM100, PALS2, NAA40, TRIM72, BBIP1, ZNF276, MUCL3, OSBP, SIDT2, LTB, MRPL11, SLC29A2, STX4, LSM2, ADAM11, DUSP3, SEC11A, SEC24C, CDK2AP2, SLX1B, ABAT, SNX10, ADAD1, MELK, EML1, BAP1, GLYATL1, TMEM165, TSPAN16, GLT8D1, GLMP, COMTD1, RBM4B, ARPIN, MS4A7, ITPRID1, CEBPB, ITGA4, POM121L2, ZZZ3, SULT1A3, TOMM6, NXPE1, TCIRG1, SGK2, LRRC73, NEXN, JAZF1, CCNA2, SLC43A2, TNF, MATN4, NDFIP2, HCN3, SRSF2, TDRD15, PLEKHA8, RUSC1, ASZ1, CRK, SLX1A, ISM1, SEMA4B, VPS33B, OTUB1, NAGA, MRPS7, PLAC8L1, FLOT1, KLHL25, TRIM54, ZNF653, HAPSTR1, ZNF646, HDGF, MESP2, FADS2, MKRN1, CACNA1D, ZNF709, MRPL38, HOXA5, SV2B, SEZ6L2, GNL3, SLC17A3, KAT5, FBRS, STX1B, KIF20A, H2AC6, TRPC3, CTSW, KLHL7, KHK, STAC, CACNA1C, BATF2, BNC1, NCR3, H2BC14, FBXO16, POU4F3, TP53RK, PLPPR2, ZC3H18, LRRFIP2, PAX7, FOSL2, KLHDC7A, RAPGEF5, PDCD4, SPCS1, SLC38A6, PARD6B, SMIM33, TEX54, FAM111A, NUDT12, FAM178B, FBF1, MPP2, NES, POU5F1, TMEM106B, MACROD2, BCO2, MVD, GGCT, HSPA1L, GTPBP2, DPM1, APRT, DHCR7, FADS1, QRFPR, GPR137, TRIL, GRB2, NDUFB2, KDM2A, DIO3, TMEM179B, SLC28A1, SMIM35, PLA2G2D, TLCD2, UBE4A, SMG5, ESRRA, KCNMB1, TBCC, TUT1, MZB1, H1-3, PLB1, ANP32A, DDX39B, SEL1L2, GPANK1, CNN1, H2BC6, SLC23A1, SLC16A9, RCCD1, KAT6B, ZSWIM8, GPR151, CSKMT, ESCO2, VWA5B1, RNASEH2C, MS4A13, B4GAT1, TRIM40, ANK3, PARP8, SSBP1, NISCH, PPM1G, TRMT5, H1-6, CHDH, NUGGC, H3C1, SGSM2, CLK2, RRP7A, PRELID2, PPM1M, CLIC1, MAN2B1, ZFP57, TMEM223, NRXN2, SNAI1, SLC13A3, COA5, HSPD1, DCAF1, KMT5B, GCKR, PRDX5, MRS2, CDH15, PGAP1, SLC25A47, ZSWIM1, GPATCH4, GRIN2C, MALSU1, PYDC1, ACP5, CTPS1, TMEM106A, FOXM1, ATP5MGL, CTTN, NMU, PAX5, MAZ, SLC50A1, PPP1R14B, RIT1, PAIP2, TGFB1I1, G0S2, LMAN2L, TSR1, SCN4B, PPP2R5D, INMT, PACS1, TMED1, GLCE, C11orf68, DRAP1, PC, WBP2, CDT1, DRC1, C3orf70, LRRIQ3, PBXIP1, PRSS16, CTSF, HIC1, LAMB3, PLAAT2, ANKRD44, EGR1, LY6G6D, MAP2K5, MIGA1, TRIM47, MICA, VWA7, NOD1, ST6GALNAC5, FADD, ZSCAN12, MRPL2, SWSAP1, SYT7, ZNF512, TRMT61B, SPINK6, PLTP, MRPS16, C2, PRR18, LST1, PRSS36, KAT8, KLC4, SHC1, CAMK2N1, OR2I1, ZFTA, H2BC13, HYCC1, AHNAK, DPP3, ATP8B2, BBS1, H3C12, EPOR, TCN1, NAALADL1, ZNF391, EML3, OR2B6, SCARA5, PEX11A, USP54, ACTR8, WFDC13, NAT9, BAD, H4C5, GJC1, BYSL, MORC1, CHRM1, BMP8A, PPIE, CCDC159, MFSD2A, WDR81, OST4, GPNMB, LIPH, HS1BP3, TAS2R5, FBXL4, PDE8A, MEX3A, FBXW9, YWHAE, SAMD8, MRPL33, TOX2, RBKS, MUL1, GALNS, UBXN1, ANXA7, SPINT3, WHR1, TRARG1, SAP30BP, OTOP3, SIX4, CERKL, VPS9D1, CATSPER1, TNKS, OR2H1, INPP5K, WFDC10A, TKT, SCN10A, OVOL1, C4A, OSBPL2, PRRT2, XPNPEP1, ENTREP3, KCNIP1, FURIN, TNNC2, RIPOR3, ATL3, IGIP, H2BC5, SSH3, WFDC2, BCKDK, RTP1, RBM26, ZNF395, MCHR2, ZCCHC7, SNAI3, C2orf92, PAFAH1B2, DPH1, RPL29, TRIM27, EDN2, COX5B, GPRC5C, ZNF764, WDR74, LRFN4, NXF1, PSORS1C1, SPINDOC, MDFIC, ZNF514, ACAA1, HOOK1, CNTF, SLC4A9, PPP1R18, PIGT, RTBDN, TRA2A, CCDC6, CD300LB, ZNF563, ALPK3, H3C7, CSE1L, HLA-C, BNIP3L, SCYL1, ZSCAN23, HEXIM2, CALML4, ZNF69, ATXN7L3, MYO1C, DCAKD, TRAT1, H4C8, RFC4, ZNF878, MPZL3, PSMA7, SNX15, ZNF688, HSPA1A, CFL1, NUP85, ABT1, PPP1R10, COQ3, DHX16, TMEM101, CTNNA1, ZSCAN26, ANGPTL8, YIPF2, PPP2R2B, ZFP91, BCAS4, ZNFX1, ANKRD36B, TOM1L1, TTLL1, TULP3, YWHAB, TNNI3K, CDH22, IQCF5, TTBK1, MRM3, PDGFRA, VARS2, DBF4B, SFTA2, FADS6, SLC22A9, LTBP3, H2AC13, RHCG, STX3, CARHSP1, ZNF774, STIP1, GSTP1, AIF1, AGAP5, AANAT, NFE2L3, MDC1, PIAS1, PGBD1, GOLGA4, RBM15B, SULT1A4, CCHCR1, GET3, RPL13, MACC1, ZRANB2, EIF3C, CWC22, MS4A3, PRKCD, PRSS37, RNF122, ZNF2, CCN5, SEMA4C, METTL22, INO80E, BANF1, GNMT, HTR3B, KRTAP5-8, CBLIF, GLYAT, KCNIP3, MRGBP, WFDC11, BIK, KCNS1, SPATA2L, PITPNM1, MLH1, LY6G5C, NME5, TMUB2, ACOX1, CAPZB, CDC25C, RFT1, H2AC11, HNRNPA2B1, POFUT4, NDUFA6, PRDX2, OR2B8, WDR82, MPPED1, EVX1, ARL4A, C8orf74, ADCK2, EVL, H2BC12, KIF19, PABPC4, MRPS18A, CD248, CFAP97D1, IL18, OR5A1, MTG2, DPPA4, CACNA2D4, CHN2, CARNS1, GON4L, NGRN, DCP1A, ORC5, SPNS1, IER2, AGBL1, DCST1, RBM27, YIPF3, MYOZ1, FAM43B, FIMP1, SYT12, FRS3, NCAM1, SF1, SCGB2A2, WFDC10B, DNAJC5G, OTOF, SYS1, C6orf136, ALDH1B1, WDR73, FAM13B, PRKCSH, PRDM13, HOXA3, EPM2AIP1, LY6G5B, ITGA1, GLYATL2, GLYATL1B, MMD, PABPC1L, CLEC5A, CCDC54, ATP2A1, WDR83, ABHD1, DPM3, TRIM43, FKBP2, TRIM15, PFDN1, TAOK2, PREB, ZNRF2, ATXN7L1, TRIM46, TTPAL, CD19, NTRK1, TRA2B, NFAM1, SLC25A44, SYNPO2L, FOXJ1, NUDT6, DPYSL3, XYLB, CYB5R3, PRSS55, CD47, DUSP26, SPHK1, LAMTOR2, CPSF7, MOCS2, MRPS5, EPPIN, SEPHS2, ITGA2B, FAM240B, PAQR6, BLTP1, H3C8, BUD13, SCGB1D2, TRIM31, NFYC, APOC3, BAG6, TNPO2, NT5C, ZNF747, MAST1, ATAT1, RGL3, KIF7, ZBTB7B, ASB16, ZKSCAN3, GUCA1C, COXFA4, RP1L1, H2BC3, ANXA5, PIEZO1, HOXA13, SPINK5, TRMT112, SLC4A1, POU3F2, VWCE, MOCS3, MASP1, HDDC3, SREBF2, CYBA, H2BC15, DIDO1, PRR15, VCL, PCBP4, NELFE, NINJ2, NFKBIE, MMP9, ZSCAN16, TBC1D10C, TTC24, C6orf62, CIB1, CYCS, PBRM1, MSH4, AGBL5, DTX4, CD2BP2, CSNK2B, FKBP4, RCE1, WFDC12, EMB, CRABP2, MS4A5, RNASET2, VEGFA, BSCL2, SLPI, MARK2, TIGD3, SHB, MGAT5B, SHANK2, TOMM7, MSTO1, SPATA32, ZNF48, PCDH8, SRR, ZNF136, FZD2, IFT52, TRERF1, THSD1, RAD23A, CCNC, TSGA10IP, GRM5, FAM221A, ARL4D, CCND3, SP4, RAB1B, ATRAID, PAGR1, NPY, H2BC4, GLYCTK, TRAPPC2L, TMEM196, SUGT1, MUC21, SLC25A45, SPG7, PLA2G2C, CCNK, BRAF, CD300E, WDR83OS, PCNX3, YIF1A, SAC3D1, ST6GALNAC2, H2AC1, SCARA3, LRTM2, TBX10, LGALS12, PNOC, TCF23, GNE, CAMK1G, RCOR2, PHF14, CDC50B, ANKRD36C, VILL, SPATA31H1, ALDOA, MAPK3, BMP8B, MET, GADD45GIP1, GOLGA6L4, IQCH, PYGM, CAP1, CAPN1, ZNF311, HIBADH, CHRNA2, MAJIN, RAB3D, BTN3A3, TMEM94, HNF4A, CACNA2D3, ACTR1B, AP5B1, ZKSCAN4, ETV5, DAGLA, TIMM29, RHBDF2, SERPINF1, KDR, SKIC2, IL10RA, SLC22A12, SCGB3A2, CCDC200, PSORS1C2, PMVK, DZIP3, RNF114, SDHAF2, TCFL5, OXSR1, H2BC17, KCTD2, MS4A12, PGC, MSRA, ANKRD13D, LAMA5, ANKK1, PYGO2, CDSN, LRRN4CL, H2AC12, KCNK4, TRIM10, ZSCAN31, LSM12, LAT, HDAC5, ZFP69B, ARMH2, MARS2, FXYD6, SCGB1D4, HTR6, CAPZA2, ZNF823, EXTL3, SNRNP200, TMEM219, NEU1, MRPL24, NDUFAF4, CHKA, CNGA3, LRMDA, POLA2, ARL2, ZNF843, SCGN, STK31, RPL4, EXOG, SNX17, PRDM7, PRR30, CRYGS, TMEM214, GRIN2A, KMT2E, MS4A1, SLC15A3, CACNA1A, PNMA2, RNF186, CCDC126, INTS5, ST7, TRPT1, CORO1B, SLC35B2, RPL39L, HOXA9, LARS1, PRSS53, KDM3B, EFTUD2, VPS36, MMS22L, CDCA5, IL17RB, HDGFL3, SH2B1, CABP4, ZNRD2, KANSL3, CD3D, SLC22A7, KIT, MS4A18, PABPN1L, NDUFS8, SCMH1, STX5, RHNO1, STAB1, NNMT, SYT14, CPPED1, DPEP1, BCL7C, DNTTIP1, ERC1, C11orf86, SIK3, SPRY2, CYP21A2, ZDHHC24, RNASEH2A, SCAMP3, CCDC134, PLAAT3, MOG, NCOA5, MRPS18B, SRF, CD3G, EFCAB10, PRC1, R3HDML, H1-5, FBXL14, ANO1, ZPR1, SHE, SENP2, HFE, VEGFB, TKFC, MS4A2, FUBP1, DCTPP1, WARS1, TRIR, ZSWIM3, HNRNPUL2, COX8A, STEAP1B, ACSF3, WDR25, FAHD2B, HOXA1, BABAM2, SCN2B, MUS81, FADS3, WBP2NL, TMEM258, NEURL2, NFKBIL1, IFFO2, TAX1BP1, LBHD1, NRM, DNAJC4, QRICH2, MSH5, DNAH11, KCNK15, YPEL3, CPVL, XPO5, TRIT1, KRTAP5-9, ECSCR, NPIPB8, QTRT1, TUFM, H2BC9, GRHPR, MYOT, ZNF165, SLC22A10, DNAH1, NPIPB11, PLCD1, ADIPOQ, DEGS2, GLOD4, DCST2, ADRA2B, ZNF763, KHDC4, CNIH2, TBC1D10B, IFT172, WFDC3, CIP2A, BEST2, LRRTM2, VDAC2, DXO, RBM7, CTF1, CFAP119, TMPRSS5, SGPP1, RHOD, ZNF564, HHLA2, C19orf38, PMF1, BBS12, TMEM182, GDPD3, GPR62, PTPN1, OTOP2, SIM1, KCNN3, COL22A1, DLEC1, OSBPL3, ZBTB12, METTL16, AHSP, H2AC4, STX10, HOXA11, SLC5A2, SETD3, UNC45A, BEST1, RPA1, FOSL1, MRPL14, MEN1, TOP6BL, HOXA7, B3GAT3, ZNF791, TRIM35, FERMT3, GTF2H4, HIGD1B, SETD1A, H2AC7, ITFG2, FOXP2, IQGAP3, RUSF1, ACY3, KRTCAP2, RXFP4, DDR1, SCRN1, ZSCAN9, ACBD4, DHPS, H2BC1, GID8, DPYSL5, H4C4, KLF1, APOB, THSD7A, PRICKLE4, USP45, HROB, MANF, ZNF629, CD34, SLC29A1, GPAT2, SNAPC5, NEUROD6, FAU, DCLK3, DHX8, DGKG, BTN3A2, CAD, MS4A14, UBR4, EHMT2, FPGT, AQP10, TTC12, CCDC87, HSPE1, ITGB8, TEX12, RRP9, PUS7, MXI1, PGA5, CNMD, TDP2, RBBP8NL, H3C4, ASB17, DNM2, SOX7, DSCAML1, ITIH3, SLC4A1AP, TFEC, NACC1, CARM1, LCTL, SLC17A2, IGFBPL1, TMEM114, UBE2C, LRRC10B, DBNDD1, EXOC1L, ADK, GGA3, TRMT10B, USP28, SULT1A1, A4GALT, RABEP2, TMPRSS4, RHOJ, NRIP2, GUCA1B, ITPRIPL1, POLR1H, PITPNA, PLA2G2A, BGLAP, CRACD, DPPA2, LSM14B, PLAU, RABGGTB, DDX27, PEX39, SMARCA4, AGK, CST6, MESP1, IQCF2, RHOBTB1, RPS6KA2, NXN, H2BC10, CYP2D6, SSR2, GPLD1, CDC42EP2, ZNF442, AQP1, TOMM34, LOC107986768, ALDH4A1, IRF6, CDR2L, MAS1L, RAB19, DPF2, CASKIN2, PNISR, TMEM186, CD300LG, NUDT8, PRKCH, RETNLB, SLC22A13, KIF22, PGA4, PPT1, KRTAP5-10, PPP1CA, MYRF, FEM1B, CCDC85B, CD6, ARHGEF2, ARID5A, PREX1, RIMS4, SPESP1-NOX5, MNAT1, TMCO4, NTSR1, GPN1, PPY, TEX52, H4C3, ETV4, SMIM36, ZBTB16, LTA, GATA5, SLC22A8, ZSCAN2, ASTL, RFTN2, PRCD, JAKMIP2, C6orf118, MC1R, TRMT1, SEMG2, STMN4, PELI3, CDC42BPG, DBNDD2, MNT, FLRT1, PLIN1, WFDC5, TIMM22, ACVR2B, EFEMP2, HEYL, CGREF1, CLU, JAML, PATJ, NXPE4, IDH2, HRH3, DRD2, C6orf15, INSRR, SCN5A, MINDY4, USP49, BTN2A1, VRK2, UCN, ADRA2A, COX6A2, MRPS10, KCNH5, SCGB2A1, MTX1, SLC17A9, NEK4, GIPC2, MRPL58, AKR7L, ZNF318, GHRHR, IFT57, EHHADH, SMAD3, BBS7, CPNE7, CNNM4, SCIN, ARFGAP3, GANAB, FGGY, NT5DC2, CLOCK, CTSC, ALDH3B1, COL9A2, DDB1, AQP7B, CCDC85C, PROB1, WDR89, ANKRD11, SLC25A29, UBD, USP7, DLK2, RELA, MYCL, EPHX2, FGF4, MAL, HIF1A, GDPGP1, RTP4, ACOT13, CKAP2, PRRC2A, NCAPH, QPRT, TOMM5, H4C12, CYP2J2, BHLHE23, ZNF799, PLCL1, HOXA4, DNAJB4, HADHA, ATG2A, ZNHIT2, CD46, CTSA, TMCO2, GTF3C2, STAU1, MED20, EIF1AD, FITM2, NEUROD1, PRPH2, SPN, POU3F3, SLC3A2, H2AC14, SLC35F6, ST6GALNAC3, WNT2, H4C11, PLA2G5, LRP5, SLC38A12, C19orf53, SH3RF2, OR11A1, FIBP, GCDH, SLC25A51, SLC22A14, IQCF3, LOC122455342, DAND5, PRSS51, MPP3, HSP90AB1, PRPSAP1, MAP3K11, TTLL12, CD300C, ISG20L2, EFCAB6, EHBP1L1, GPR142, KANK2, MS4A4A, BTN1A1, TMEM151B, RUNDC3A, KCNQ4, ZNF684, TSEN54, INSYN2B, MRI1, PATL1, AIP, NDST2, LTO1, GABBR1, RNF166, RNF38, PDCL2, RPL7L1, RAD54L2, MAD2L1BP, FAXC, MRPL49, TWF2, ZNF20, NADSYN1, TASP1, TTYH2, GPX6, ARFGEF2, KCNK7, ZFP69, NMT1, TMEM178B, RAB38, RAMACL, MEOX1, SPATA2, CCDC43, TNFRSF13C, EXOC7, SMAD6, RPS6KA4, TMEM138, H4C2, SNX32, TUBB3, PCIF1, SLC17A4, SRPK2, TAS2R4, AKAP13, DCAF10, MSS51, LYL1, H2BC7, SS18L1, ELOF1, GALR2, UNK, ODAD3, G6PC3, TMEM127, CCS, STK4, POLD4, MUC1, FANCA, PYCARD, ANKRD18A, HADHB, FRMD8, KCNG1, GUCA1A, PGA3, FGF2, ZBTB3, SLC25A39, HTR3A, MAP3K13, EHD1, RINT1, MVP, SFT2D1, CDK1, TM7SF2, PHF7, RAB37, PRSS8, NDUFV1, CDCA7L, LCP2, ORAI3, RPS6KB2, DUSP5, HHAT, CARMIL1, FLRT3, FTH1, MRPS33, ZNF592, BICRAL, CYSTM1, TJAP1, UBR2, ESF1, CORO2B, APOM, TM6SF1, PKLR, MDFI, PEDS1, NEURL3, B4GALT5, CRTC3, HPCAL4, ZNF491, ZBTB5, CATSPERH, GFRA3, ANKRD23, NEGR1, ZNF503, MPC1, SLC16A5, MEA1, KCNB1, WIPF3, MATR3, SYPL1, SLCO4A1, FBXL19, C1orf74, RAD9A, ITGA9, FEN1, CFAP70, CDA, PCSK7, CIMIP2C, MYH15, ETF1, RAB3IL1, TRAF3IP3, SPINK13, ZNF322, ZNF440, MARCOL, ADAR, CD40, MTA2, KDM7A, JPT1, ECSIT, VHLL, ISL1, SLIT3, FANCL, ELP3, CDHR3, H1-2, TAF6L, FLAD1, HID1, ABHD14A, TIPIN, SLC44A4, SEMA4A, HSD11B1, UBE2E3, UNC13D, PTGDR2, SLCO3A1, EIF2B4, SEPTIN1, EFNA1, CD300LF, CDH4, NKAPL, FOXI1, PPP2R5B, SLC12A5, OOSP4B, ABHD16A, GFAP, THBS3, POLDIP3, ITGAX, CDIPT, FNDC4, ITGA2, SPDL1, BCAN, C6orf132, FGF19, IGSF21, NHERF1, PHKG2, TLCD3B, H2BC8, BRD8, PLCD3, MYBL2, ATXN2L, ZNF44, ARHGAP27, TBCCD1, ZNF771, ASRGL1, LDLR, NUP42, GTF3C3, GPR152, SYCE2, SLC9A8, PPP4C, MAP3K14, TBX6, OR9A4, ZNF892, H4C1, NAMPT, GRM2, TMEM151A, C16orf54, MEF2D, IER3, PTS, RSPH9, DEF8, CYB561A3, TUBB, ZMPSTE24, TAS2R3, REEP2, MAP4K2, SERINC3, SCARF1, ACOT8, STK32A, SULT1A2, MRTO4, POU4F1, EMC1, ADRM1, NDUFAF5, TEKT4, GMNN, CAV1, SMG6, ITGAL, RHOB, SUPT7L, C11orf71, POLR2G, CAV2, SUMO2, TYR, MGAT4A, PRR14, POLR1C, USH1G, RNF40, ANKRD36, ZFPL1, KLHL32, EIF4A2, SLC25A19, TCF25, PCTP, C15orf61, HAPLN2, RAD52, SRCAP, JPH2, DCDC2, MGAM, TTLL13, GDF7, OTUD3, SMIM5, SHISA8, RTN3, EFNA3, CFTR, FOXO6, SH2D2A, CTDSPL, CALR, BHLHA9, SHISA9, CHMP1A, MAP2K1, LHFPL3, PARP3, TTI2, SPC24, MEIOC, CCDC86, CEP135, PLAAT4, SOST, GRK2, SPRY1, CEP43, RIMS3, SNAPC1, SCUBE1, DOCK2, C6orf47, GALK1, PKD2L2, GAL3ST3, CYGB, SLC22A25, SELENOI, PLXNA2, SPOCK1, TMEM216, MTURN, ZNF490, TCF19, RBPJL, OLFM4, PPP1R11, ROM1, CENPM, TMEM79, CLCF1, ZNF689, RECQL5, METTL23, SERPINF2, UNC5D, MS4A6A, ADGRL4, C5orf46, KCNK3, ABR, DLK1, DENND11, FDPS, TTC9C, NFATC2IP, OSER1, ZNF778, AFG2A, CFB, ZNF700, HHIPL1, PTCRA, JMJD6, ALDH3B2, CIAO1, WFDC8, WNT8A, DUSP13B, CCDC88B, UBALD2, CUL9, MIF4GD, GDAP1L1, FBXO10, POFUT3, HOXA6, CAPN11, TMPRSS13, NFIA, GAL, TAF4, RIPOR2, SGF29, VARS1, SELENOK, DAP3, HNRNPA1L2, SPESP1, CUL7, MICB, GSX2, DNAI2, TAF8, UBE2O, AKR7A2, SAXO4, HOXA2, SLFNL1, ACY1, KRTAP5-11, SAPCD1, GBA1, PTGIS, CLDN25, SMDT1, ZACN, STIMATE, ELMO2, SLC35H1, IL6R, AP3S2, SLC5A6, KLHDC3, TCERG1, CBFA2T3, ITGAM, HLA-G, ADA, HBEGF, KRTAP5-7, APOA4, ZNF443, FRMPD1, UQCC3, ZNF334, AKR7A3, WNK1, LITAFD, SH3GL3, FAM111B, ADD3, LENEP, MYL11, OXCT2, SF3B2, TM2D1, ABCB5, HIRIP3, NFIX, COL9A3, HRG, SEMG1, RLF, DRC4, CABP2, VWDE, HSPA1B, HLA-A, LOC124902694, ITGA11, C7orf78, NT5C1A, MYD88, COQ10B, PEX6, TRIM26, PTK2B, C11orf24, MYMX, FMNL1, UBE2D2, CRHR2, PRPF8, PRCC, TLR9, TICRR, POLR1E, PIGK, NPAS4, H1-4, ZNF668, ZNF513, ITPRID2, ANKFN1, CD3E, POLH, SPATA25, ZKSCAN8, GPATCH8, CD5, TDRD10, FAM53C, RBM14, TEN1, C3orf85, ZNF785, NOX4, BLM, EFNA4, AK5, H3-3B, CEP164, NRG2, CTU2, UBXN10, RTL1, FGF3, SP8, ZAP70, SRP68, PI3, PHETA2, MICOS10, LDAH, PPP1R3A, USP33, AP3M1, MUC22, OBI1, METTL25B, CCDC25, SMC3, CAMK2G, IL6, IGF2BP2, SEMA3G, MPEG1, NRBP1, SMAP2, SYVN1, PYY, TSPO, FARSA, SPIRE2, ADCYAP1R1, SF3B1, RNF214, H4C9, FAM171A2, ABCC10, FER1L5, ADNP, C11orf98, EEF1G, APOA5, YY1AP1, ITGAD, MRPL16, NAGS, CITED4, PPP3CB, ZW10, EXOSC3, SCAND3, GRN, TMEM265, ALDH5A1, UNC93B1, CNPY3, UBQLN4, TNNC1, TMEM63B, SIL1, PDE10A, TRIM43B, RNF39, MCAT, TES, ANPEP, RRP36, FAM135B, OCSTAMP, TRIM49, SLC22A6, SPTBN2, DNAJC9, LY6G6F, KCTD13, CDC23, ADAMTSL3, MS4A4E, FAM89B, HSPA9, ST6GAL1, SEPTIN3, IL17C, MAK16, RPL38, IQCF1, PPP6R3, MPZL2, BRMS1, ZP1, PACSIN2, ST6GALNAC1, STXBP4, PSD2, TP53TG5, TAS1R2, SART1, COX11, INPP4A, ZNF625, HLA-F, KIF18B, BEGAIN, PPP1CB, SFMBT1, TCF20, MUSTN1, H1-1, REXO2, SLC37A3, EVPL, MPV17, SDC4, POLR1F, FUS, BACE1, CDK3, NMB, BOLA2B, PTK7, UBE2V1, GPHA2, SNX21, ITIH4, TBXT, CATSPERZ, SKAP2, CENPA, TMEM131, ZNF335, FKBP14, NPIPB12, SLC22A31, ELAVL3, CD300A, CHIC2, MRLN, PROM2, TRANK1, HLF, ABHD14B, SHOC2, ZNF441, MAPRE3, H2BC11, VWA3B, CIB4, KLHL29, ZNF844, DOCK6, ADGRF3, LPXN, SPMIP4, TFEB, TMEM205, CCT3, RBM4, MXRA7, OR10V1, TSACC, CCND1, ZNF710, NPIPB13, IQCF6, GNG3, CCDC121, ERLN, APOA1, H2AC8, DUSP2, RTN4RL1, MYEOV, TMEM41A, SERTAD4, TMEM132A, ADAM15, CHRNB2, BTN3A1, UTP25, DNAJC18, GRXCR2, UNC50, NUPR1, RNF157, AAGAB, OR2J2, LLGL2, RAB25, UBTF, BTBD17, DNAJB11, PPP2R5E, CORO1A, SLC67A2, KIAA0319, BOLA2, GSDME, WEE2, ACTN3, CREB5, C4B, H2AC16, PINK1, SMIM43, SMNDC1, SYT11, ZG16, NPIPB9, ARMC5, ALAS1, RHBG, SPINK1, DUSP7, YJU2B, SLC9A2, SLC22A24, NPVF, TRIM65, H3C6
